Source: Rummagene, which extracts columns of genes from supplementary tables. Genes are given as human symbols even where the study used another organism, and not in the table's order.

Genes (13): ACOT12, ADTRP, CADM1, IRF6, MTHFD1, MTHFR, NOG, NTN1, SHTN1, SLC2A9, SPRY2, THADA, TTR
Column: main.nxml--Gene
Caption: detection quality, we manually selected a panel of 24 SNPs in the Han population (**Table 2**)  24 SNP markers for machine learning-based predictive effectiveness evaluationMTHFRMTHFD1FFAR4/RBP4ADTRPintergenicIRF6 – DIEXFEPHA3 – PROSPSLC2A9CADM1SPRY2LOC105370275NTN1NOGLOC102724913TTRACOT12THADAGSDMC – PVT1SHTN1LOC105373888IRF6LOC105375626

Genes (24): ABCA4, ACOT12, ADTRP, ARHGAP8, BEST3, CADM1, CMSS1, FOXE1, GRHL3, IRF6, MTHFD1, MTHFR, NOG, NTN1, PAX7, PTCH1, SEMA4D, SHTN1, SLC2A9, SPRY2, THADA, TPM1, TTR, ZIC2
Column: mmc3.docx-0-Marker_and_gene_information
Caption: Supplementary Table S1

Paper: PMC6364041
